Paper: PMC7144542
Source: Rummagene, which extracts columns of genes from supplementary tables. Genes are given as human symbols even where the study used another organism, and not in the table's order.

Column: Table_2.docx-0-Box_name
Caption: (hpe) and was highly upregulated at both 6 and 24 hpe (34; Figure 1, **Supplemental Tables 2**)  NFκB signaling pathway components identified in lumpfish, including DEG values upon bacterial exposure  Click here for additional data file
Genes (34): LTBR, IKBKG, TRAF3, BCL10, CXCL8, CARD10, XIAP, BCL2L1, IL1R1, TRAF5, UBE2I, RELB, BCL2, TNFRSF1A, TIRAP, TNFRSF11A, ERC1, CCL4, CFLAR, TRIM25, TRAF6, ATM, RELA, BCR, PIDD1, ZC3HAV1, TRAF2, MT-CO2, MALT1, CD40, TNFSF14, TNFSF13B, CXCL12, TRADD

Column: Table_2.docx-0-Annotation
Genes (49): NFKBIA, TAB3, PIDD1, RIPK1, CHUK, TIRAP, SEPHS2, PLCG2, RELB, CD40, LTA, BPI, LBP, IL1R2, CCL4, PLCG1, TRAF5, MALT1, KCNJ11, TNF, XIAP, CFLAR, TRAF6, TRIM8, TRAF2, LYN, BCL10, BLK, CXCL12, ERC2, BTK, ZAP70, REL, IRAK4, NFKB1, LTBR, TAB1, LCK, CSNK2B, NFKB2, TRAF3, UBE2I, IL1R1, IL1B, TAB2, BCL2, OPTN, TRADD, ATM

Column: Table_3.docx-0-Box_name
Caption: post bacterial exposure (hpe) and was highly upregulated at both 6 and 24 hpe (**3**)  MAPK signaling pathway components identified in lumpfish, including DEG values upon bacterial exposure  Click here for additional data file
Genes (69): RASGRP1, MAP3K4, GADD45A, NFATC3, PRRT2, MYC, TRAF6, MAP4K2, FASLG, FOS, MAP3K20, MAP3K11, MECOM, PDGFRB, MAP4K3, CDC25B, MAP3K13, CREB1, MAP4K1, TAB2, SRF, FGFR1, MAP3K5, MAP2K7, JUND, TGFB1, MAP3K8, FLNA, PPM1B, RAPGEF2, MOS, MAX, MAP2K6, MAP3K12, MAPK8IP3, RPS6KA5, RASA2, TP53, MAP2K5, XYLT2, CHUK, NLK, MAP3K14, NF1, PPP5C, STMN1, MAP4K4, GRB2, BDNF, MAP2K4, TAB1, AKT1, MAP3K7, IL1R1, PTPRR, MAP3K2, MAPK8, MAPKAPK5, NFATC2, MEF2C, MAPK7, PPP1CA, TNF, MAP2K1, MAP2K2, JUN, DAXX, NR4A1, TRAF2
